Paper: PMC7712158
Source: Rummagene, which extracts columns of genes from supplementary tables. Genes are given as human symbols even where the study used another organism, and not in the table's order.

Column: med-2020-0190.nxml--Unnamed_0; med-2020-0190.nxml--Symbol
Caption: the independent risk factors with P < 0.05 and hazard rate (HR) > 1 (**Table 2**)  Results of multivariate Cox regression analysis of top30 genesIGLV2–14MZB1CD27POU2AF1CD72PDCD1HSH2DPRF1SIT1LY9PLA2G2DIGLV2–8RNF39CXCL9CD38CXCR2P1SIRPGIGKV4-1FCRL5RAB37ADAMDEC1LCKIGLV3–21IGHV3–15IGHMIGLC2ITGALRHOHIGLC3ICAM3
Genes (21): RHOH, ICAM3, LY9, RAB37, RNF39, ADAMDEC1, CD72, MZB1, CD38, SIRPG, HSH2D, POU2AF1, FCRL5, ITGAL, SIT1, PDCD1, PLA2G2D, CD27, LCK, PRF1, CXCL9
